Source: Rummagene, which extracts columns of genes from supplementary tables. Genes are given as human symbols even where the study used another organism, and not in the table's order.

Genes (867): RHOBTB1, CYP2W1, FGF9, TEX9, SLC31A1, PRKCQ, SUMO3, ANKRD46, SCIN, MYO19, ACAD8, CX3CR1, FBLN5, TMC5, ECM2, DRC1, SLC19A3, PDP2, PIM1, NTN4, TIGIT, SEPTIN1, LRAT, PAG1, ZNF555, PIGR, ZNF32, S100G, BMPER, OTC, ENC1, DUOXA2, PREX2, HLF, ZNF133, ERMP1, CPQ, APLP1, CNNM4, SLC68A1, PROM1, UCKL1, SPART, GRAMD2A, LY75, RBM38, PLEKHA3, DNAJA4, SCNN1A, SLC20A1, C1QTNF6, GRB10, UGT2B10, EPAS1, H2BC14, C5AR2, ABCC2, MYO1E, TFF2, ATRAID, RECQL4, IDH2, TST, PKNOX1, PEDS1, INCENP, HMGCS1, IPMK, PHYKPL, SLITRK6, CHAF1B, PKD2, DUSP7, TMX4, BMF, MS4A10, RRN3, AMN, RNASE6, CD36, SLC10A2, MAP2, ASPA, SEPSECS, LAG3, HEG1, SLC50A1, BACE1, MYO1G, NDRG1, MKI67, BRPF1, SLC28A2, TMEM178A, PRXL2C, DUSP5, SGMS2, LAT2, SLC25A13, SLC5A8, C1GALT1, UBP1, CETN2, CXXC5, ZYG11B, MYRF, KIAA0513, AGMAT, RNF34, VNN2, EDN1, CBR4, LURAP1L, MEAF6, FRMD6, LGALSL, AQP11, NARS1, NCOA7, ACSS2, TEX2, SLC29A2, ERLN, ANAPC5, MKRN1, CLIC1, CTDSPL, DAPL1, CXCL17, CD8B, DUOX2, TCIM, FAM171A1, P3H4, SLC60A2, CDX2, CDH13, PTGFRN, ZNF609, GRAP2, PLCL2, ZFP14, SFN, ZNF879, UVRAG, PDE2A, TRPM6, SLC27A6, STRN, ETV5, ANGEL1, NOCT, PHTF1, ZNF568, PIK3C2G, FASN, KRT19, RNF186, OAS2, CD81, CAST, SFXN5, FFAR3, CHD6, GALNT1, ARHGEF28, BEND7, RUMY1, HAL, ZNF84, CDKN2D, ARHGAP42, ASPHD2, PGRMC2, ITGB5, UGT8, HSDL2, CBLN4, HADHA, CRY1, KIF12, SNCA, SLC22A17, MYO7A, CUBN, XXYLT1, BATF, SRD5A1, ZNF75D, NSMCE1, ENPP3, ST7L, ACBD4, OXCT1, ARSB, RCAN3, N4BP3, HDGFL3, EHHADH, ARL2, PKIA, RHBDF2, TIMD4, H2AJ, DEGS1, ZC3H7B, CAPZB, MLN, SYNGR1, POLR1C, RND2, CGA, ABHD17C, MVD, ENOSF1, GPR82, BBS2, ITGB6, APOC2, PHF19, ZNRF1, LXN, HSPA12B, STK24, FAM221A, ZNF570, TFPI2, CTTNBP2NL, ASB11, ZDHHC13, CMC2, ISCU, PRICKLE1, AFAP1L1, PPP3R1, INSIG1, GCNT2, GZMA, NT5DC3, SERPINB6, HAAO, MPZL2, RDH16, PTPN4, CCL26, GIMAP7, HMGN5, LOXL3, CITED4, P2RY1, PDGFRB, GNE, FFAR4, BMP4, LRRN2, TBC1D4, ALDH2, ZNF383, MAPK6, ENTPD2, HEXD, CDC14A, KIF4A, PKM, ANKH, LGALS2, AURKA, CKB, FKBP1B, F10, GPM6A, SDR9C7, GALNT10, MT1A, SLC5A4, IFI6, CST3, MMP2, CCDC107, PCDH1, TRAIP, MEGF9, ZNF419, ZNF454, CTBP2, MFHAS1, TK2, TUBA1C, YWHAZ, ENPP7, EDEM1, CATSPERG, SLFN11, DHCR24, PCYOX1, KLF4, PCNX1, IDUA, BAMBI, ST3GAL1, TK1, DNAJC21, SCG2, MAPRE2, DDHD2, TFRC, RBM43, PTPN7, TRIM68, APOC3, ITGA11, PGF, ABLIM3, CAPG, CDK6, ESPL1, EPOR, PRPF38A, ACAT1, DUS4L, ALDH18A1, CD99L2, TBX21, AHCYL1, ASL, FCER1A, CCL24, RAB5IF, MICAL2, NXPH2, ITGA6, ZNF667, GULP1, RDH10, CXCR6, TLR3, SLC4A4, HBB, ZFP2, C1RL, PPFIBP1, HYI, PTPN13, SOCS3, HSD11B2, PRXL2A, BTBD2, OGN, SLC4A8, SUCLA2, SETD7, LANCL1, ERO1B, SLC41A2, CENPM, TOX2, CES3, CHRM2, IL20RA, FGL1, LPCAT1, SCCPDH, BRMS1L, JKAMP, MB21D2, NPTX2, IFNG, ATP2A2, RNF112, SHISA2, GNPDA1, GNAI1, AMOT, HIF3A, BBS9, LAMB2, ERO1A, AADAC, SASH1, UBE2S, NCAPH, SMAD9, ZMYM3, SLC3A2, LARGE1, ANXA1, GBA3, CHI3L2, PRCP, ZFP30, EHBP1, HACL1, KLHL4, SLC38A3, GPCPD1, ELOVL1, ARSK, ALDH1A3, CCDC186, MYOM1, LYN, RCBTB1, HYCC1, MSRB2, CRAMP1, MMP28, ACSL6, GSR, TNFSF9, PFN1, CLEC12A, ULK2, SDR16C5, ROGDI, ZNF346, PLD3, SHROOM1, TNFRSF11B, CSAD, KMO, SMAD1, CCL14, ACE2, BEX2, ARL4D, ELOVL6, DNAJB14, CRISPLD2, ACAA1, ABCD1, MFGE8, NDRG2, ATF3, DTX3, CA12, ZFP1, GZMB, CD8A, ZNF484, GLP2R, CDH26, KANSL1L, FGD1, ZC4H2, CCL3, CCL4, TLR7, LAPTM4A, TDRD1, GCNT3, HMCN2, ZNF572, TGM2, MMRN1, WNT10B, PRPS2, PRR15, ZNF248, CS, MCEMP1, SQLE, PFKP, RAD51D, NPC1L1, GNLY, IDI1, RMC1, DHCR7, POGZ, P3H2, MMRN2, SAMHD1, FDFT1, EVI2A, TMEM41A, PXDC1, FYCO1, DUSP6, LARP1B, ZNF527, PDGFD, RHPN2, CTF1, ZBTB4, AMPD3, UBE2C, ABHD6, BDH1, CHP2, ACAT2, ARSD, MAP2K3, MFSD12, LAMP1, ADGRD1, CLIC5, REEP4, ECEL1, SCARB1, KCNK16, MAMDC4, NR1I3, AGA, FAM3B, CDC25B, LSS, TESK2, TM4SF5, ZNF207, ZNF226, E2F2, TNS4, CD209, GALNT5, ART1, OXR1, AVPI1, CROT, STBD1, CCK, MMAB, CLCN6, TOX3, FARP2, RETN, SORBS2, SPATA16, FN1, MT1E, SIT1, RMND1, GDPGP1, R3HDM2, ETV3, PITPNM2, COL4A6, EDNRA, PLA2G3, SPRED2, SLC6A19, THUMPD2, BEND5, COPZ2, ETV1, OAZ2, SETD6, CLCA4, ACSS1, PCGF2, SIAH1, PRPF40B, C2, TWF1, SPTBN1, LDLR, IRF1, TMEM98, GIP, FBXO25, ADGRF1, RNF39, GCG, IDS, SSX2IP, LYVE1, RGN, MT3, LYZ, HIF1A, FZD6, CEBPZOS, HSD17B12, NPC1, GATM, RBP2, LDLRAD4, PPFIA3, UBD, ALDH1A2, PRAM1, WDR1, IDO1, ABHD18, TM7SF2, GTF3C2, FOXA3, SLC24A3, WWC3, DOCK8, SEPTIN11, CHGA, PYY, CALHM2, SPRY4, GTSE1, LRP8, HTR1D, TIPE3, SLC3A1, RAB33A, LAMA4, PRDM16, EZH1, IL1RAP, CTPS1, SMAGP, SPACA3, MYBL2, MPDZ, TP53BP1, DLK2, PPT2, GSDME, AAMDC, GPAM, GSTA1, ENPP1, RAB2B, FCAR, SLC38A11, MTARC1, ADH5, ZNF268, FLT3, TMT1A, LUM, ABHD2, S100PBP, SPDYC, IGFBP3, NXPE4, HNRNPUL1, STC1, MIGA1, SNX25, HMGCR, GLB1L3, ABCC6, MAP3K7CL, SLC30A10, FGFR4, ITGB3, SMARCA1, RGS5, SH3GL2, ARAP3, INPP5J, STRN3, ATP7A, ATL2, MTHFR, COTL1, RAB11FIP5, LIN9, GALT, TCAF1, TDP1, ZNF660, PGM1, GSTP1, PRKRA, MSMO1, TTLL5, BBS12, COX7A1, ECHDC3, LAMC2, VWA5A, STOM, UGT1A6, TGFB2, CMTM6, ADGRF5, RARG, GPT2, MRE11, HHLA2, ZNF140, FBXO44, LAT, TTC39B, PALM3, AMACR, BBOX1, LTF, SLC22A16, RELN, GZMK, NR3C1, SREBF2, JPT1, ZNF462, KCNJ15, SLC40A1, POLK, TMEM176A, VTI1B, COL4A5, FBXL4, PLA2G4F, TSPAN6, NUDT4, NOS2, SAMD11, CKMT1A, EFHD1, DAAM2, PGAP6, FLT4, DOCK6, OTOP3, CYBRD1, KIFAP3, ELAC1, ZDHHC21, BCLAF1, TRIM10, PLBD1, CAT, S100B, COXFA4, CD24, ENPP2, PLK2, MOSPD3, PIAS3, VCAM1, ETFDH, DZANK1, ELMOD3, HMGCS2, TTC33, CTSF, ZNF606, SMARCAL1, DYNLL2, NRAP, FDPS, KCNK17, MFSD11, FOXO4, TOP1, KIF18B, ARHGEF37, C5AR1, TLE5, LIPG, CDHR1, UBR7, ADGRV1, KMT5A, SH2D1A, CARHSP1, IL12RB1, CDK3, GBP5, MCM10, REM1, ELMO2, LAX1, CALHM1, MMP12, AGPAT2, SERPINE1, ATG10, SFRP1, UBALD2, DDO, SCML2, CACNB1, RNF216, ARHGAP28, CYB5B, SFTA2, SLC44A4, NUPR1, ARPC1A, PARP3, CDC42EP3, SLC48A1, SUGCT, ALS2, AOX1, TSPAN33, SLC37A2, CLEC4A, GOLM1, ASTE1, ZNF26, MID2, SLC38A7, PDLIM1, RAP2A, RAP2B, DHX40, ARMCX1, MAP3K5, FAM13A, IL36RN, MVK, KRABD2, KANK2, CORO1A, EMP1, TFEC, CEP55, FZD1, ACSS3, AFP, PSME4, LBH, PLXND1, SLC11A2, CCL27, FUT1, RALA, GPX4, POLG2, ZNF605, ASRGL1, THRB, ITPKA, RFLNB, KITLG, PLB1, CCND2, GLIPR2, ARL5B, ITGA2, PGD, CHRD, KIRREL2, LRATD2, SLCO4A1, TMEM17, SELENBP1, COLEC12, SLC1A1, DSTYK, NUCB2, CDK2AP2, STRBP, CXCR3, NR3C2, TMOD3, PRRG3, PI3, NSDHL, NKIRAS2, GALNT2, SULT1C4, SSBP2, PFKM, FLRT3, ZNF432, SC5D, MTHFD2, PAQR4, CEBPD, FRRS1, CSNK1A1, BICDL1, ACER3, EPN3, SLC6A8, LMO2, GIMD1
Column: Table_1.xlsx-Supplementary_S2-Gene_name

Genes (82): NOS2, CA12, RNF39, TNS4, CCL27, CCL26, SCNN1A, CAPG, GZMK, CCL24, AGPAT2, CDH26, ASPHD2, GRAMD2A, FAM3B, TIGIT, SETD7, SERPINE1, GNLY, PLB1, WNT10B, ARL5B, SLC4A4, CLCA4, CCL4, ST3GAL1, HMGCR, GCNT2, IFNG, MEGF9, NOCT, CD8B, TMC5, LAG3, HSD11B2, FFAR3, MT3, IL20RA, LTF, SOCS3, MMP12, DUOX2, HMGCS1, CD8A, TRIM10, TFRC, HAL, NPTX2, IDO1, GZMB, FUT1, EPN3, CHI3L2, GZMA, NPC1L1, ADGRF1, TDRD1, CCL3, TNFSF9, GSDME, DUOXA2, SLC10A2, TGM2, NRAP, PARP3, PLA2G3, SMAGP, SAMHD1, ATF3, TOX2, GCNT3, GBP5, UBD, KRT19, NCOA7, FFAR4, ITGB6, SLC6A19, FAM221A, CHAF1B, GPT2, LIPG
Column: Table_1.xlsx-Supplementary_S3-Upregulated_Genes

Genes (189): INPP5J, PFKP, LYVE1, CUBN, GBA3, DZANK1, AQP11, MMRN1, PRR15, ABLIM3, CD209, SLC19A3, SCARB1, DDO, RETN, HMCN2, F10, REM1, MAMDC4, CXXC5, ENPP7, ARHGAP42, CCL14, TM4SF5, ADGRD1, RAB11FIP5, CBLN4, SLC5A4, ANXA1, TCAF1, SUGCT, OTOP3, SLC30A10, CTF1, FGFR4, PGF, MMRN2, BEND5, CRISPLD2, TMEM178A, CTSF, PKIA, ERLN, CYP2W1, RBM43, COL4A6, CD36, AOX1, HSPA12B, EPOR, SLC40A1, MPDZ, BAMBI, RNF186, IGFBP3, RND2, SULT1C4, CGA, TMT1A, ADGRV1, UGT1A6, ABCD1, KMO, LRAT, ABCC2, PRKRA, SELENBP1, GIP, RGS5, ANKH, KANK2, SLITRK6, KCNK17, CCK, S100G, SFRP1, NXPH2, COPZ2, MT1A, TGFB2, LAMB2, DUSP7, TST, MAP3K7CL, DAPL1, MYOM1, PRDM16, SLC37A2, GPAM, ECEL1, HEG1, THRB, DLK2, SERPINB6, PIK3C2G, MTHFR, CHP2, CES3, IL36RN, FAM171A1, FCAR, SLC38A3, CX3CR1, SLC4A8, MFGE8, HTR1D, COL4A5, ARHGEF28, LUM, CDH13, RDH16, CACNB1, NR1I3, EDNRA, RGN, MID2, OGN, MS4A10, SHROOM1, S100B, SCML2, TFEC, MT1E, SLFN11, PRICKLE1, EFHD1, BBS12, CHRM2, AFP, MYO7A, HMGCS2, RNF112, CALHM1, DRC1, KCNK16, COX7A1, ITGB5, VWA5A, IFI6, TLR7, TFF2, MCEMP1, SMAD9, ART1, OAS2, C1QTNF6, PRXL2A, TRPM6, SASH1, HBB, TNFRSF11B, BEX2, GLP2R, ABHD2, SDR9C7, GLB1L3, AADAC, APOC2, SFTA2, PRRG3, EDN1, SLC22A17, UGT2B10, TIPE3, SLC28A2, ITGA11, KCNJ15, MLN, EHHADH, SAMD11, APOC3, PRXL2C, NXPE4, ARSK, LRRN2, GSTA1, RBP2, GATM, CYBRD1, ALDH1A3, SMARCA1, ARSD, RELN, LURAP1L, UVRAG, CAT, SLC27A6, SPACA3, HIF3A
Column: Table_1.xlsx-Supplementary_S3-downregulated_Genes

Paper: PMC10839036
